Source: Rummagene, which extracts columns of genes from supplementary tables. Genes are given as human symbols even where the study used another organism, and not in the table's order.

Genes (15): ARSA ASAH1 ASAH2 CERS1 CERS2 DGAT1 GALC GPAM LIPE MGLL PSAP SMPD1 SPHK1 SPHK2 UGT8
Column: 43556_2026_618_MOESM1_ESM.docx-21-Unnamed_1; 43556_2026_618_MOESM1_ESM.docx-22-Unnamed_1; 43556_2026_618_MOESM1_ESM.docx-23-Unnamed_1

Paper: PMC13672281
